Paper: PMC6914690
Source: Rummagene, which extracts columns of genes from supplementary tables. Genes are given as human symbols even where the study used another organism, and not in the table's order.

Column: fnbeh-13-00266.nxml--Gene_stable_ID_Human_Homolog; fnbeh-13-00266.nxml--Gene_name_1
Caption: Mbp contains eight genes with human homologs, all of which are on chromosome 10 (**Table 1**)  Human homologs (genome assembly: GRCh38.p12) of the 12 mouse genes (Genome assembly: GRCm38.p6) contained in the genome-wide significant quantitative trait loci (QTL) of prepulse inhibition (PPI) phenotypic traits 18755 and 11428ABI1APBB1IPGAD2PDSS1A1CFPTENASAH2ATAD1MINPP1PAPSS2ASAH2BSGMS1
Genes (12): A1CF PTEN PDSS1 GAD2 ASAH2B MINPP1 ATAD1 SGMS1 ABI1 APBB1IP PAPSS2 ASAH2
